Paper: PMC10559536 (part 7 of 9)
Gene lists read by software from the paper's tables and supplementary files (Rummagene). Names were converted to human gene symbols, whatever the organism studied; row order is not kept.

Column: 12864_2023_9663_MOESM2_ESM.xlsx-lps24vsUT-ensembl_gene_id
Genes (1784): SOCS3, TRMT5, GUK1, PHTF1, ARHGAP25, CAMK1, ARF3, DPYSL2, NFKB2, C2CD3, SPINDOC, INO80, DCXR, UFD1, TNFRSF12A, RALGDS, GNAI2, TOP1, TXN2, GRPEL1, NOD2, MYO18A, ACLY, IFT57, DNASE2, PRKRA, BCL7C, C2CD2, ID1, TNFRSF10C, KCTD5, TUBG2, RPS5, ATP2A2, TKFC, DUSP3, KCNC4, GAK, BAIAP2, NRIP3, ARHGDIA, CLASP1, FES, BAG1, MRPL24, TRPM2, PANK2, NAA38, UNC119B, NDUFV1, SELENOK, RAB29, PRMT7, RIPK3, AKT3, TRAF2, SEPTIN11, NDUFA2, DNAJA4, TSC22D1, SZRD1, WRAP53, DDX3X, PPHLN1, MAPKBP1, SQSTM1, UPB1, PEX11B, GTPBP1, FSCN1, MYL12B, IL15, AP2M1, SAT1, CTSK, RBKS, DDX59, LMO2, ID2, EPAS1, MSH3, H4C8, THAP9, TTC3, FOXP1, GCLC, SAP130, RPL41, CD274, LETM2, DDX60L, PML, MAN1B1, RNF103, MAT2B, CNOT2, ADGRD1, CFLAR, SRSF3, NDEL1, ACTR3B, TMEM258, SLC27A1, C2orf42, SLAMF1, KCNAB2, DCUN1D2, FSD1L, ELMO1, PPIE, RHOH, CCDC137, SOD1, UBE2D3, ACOX1, UBE3D, VDR, CLDND1, FADS1, CDKN1A, SLC16A3, RNH1, UBE2Z, ARHGEF2, OSBPL9, SMG7, SMARCD2, MDM2, LYRM1, COX14, NONO, NTMT1, D2HGDH, RABGEF1, FMNL1, S100PBP, G3BP1, DYNLRB1, IL18, PHAF1, GPR137, RCN2, IMPA1, RTN2, CCDC9, SETDB2, IFI16, UNC93B1, KDM4B, RPL29, DCAF6, BBS2, TVP23C, TRAF3IP3, CAMTA2, FUT8, AMDHD2, RGPD8, PPP1R3E, NR4A1, ABR, CSRNP2, PKM, ANKMY1, CYP1B1, CCNE2, TEX10, PSMD2, NUSAP1, PCSK7, TUBA4A, TNIK, RELT, ZMIZ2, INF2, RUVBL1, RFX7, LDHA, CCDC97, NBEAL2, EI24, DYRK3, SEMA4D, RWDD1, GNL3, IDI1, GRAMD4, TPRA1, NEDD9, DAG1, MAPK8IP3, ZNF41, RAB5A, SMS, GALE, FASTKD4, SLC20A1, SCP2, STARD5, PIGV, ANXA5, RUNX1, SLC7A7, CFAP119, RASSF1, TCF4, NAMPT, F3, SYNE1, CCDC159, TRIM24, CHTF18, CLU, MFGE8, BUD23, SAMSN1, PSMA1, ALG13, CNTRL, BZW2, CPM, TIMP1, CXCL2, PRR14L, RPL28, HNRNPC, SFT2D2, NUDT4, MLXIP, AK9, PLEKHA1, SEC14L1, BCL6, ARMC5, CHMP3, LRRC8A, CPAP, TLE4, WDR90, ACOT7, MARK2, AREG, RNF14, SEH1L, ATXN2L, PALLD, IPO5, RPS6KA1, HARS2, NR4A3, SPATS2L, ZCCHC8, IVNS1ABP, RNF122, AP3M1, HAUS8, YIPF6, GBA1, CTNNA1, SGTB, VMA22, SRPRA, MVD, ITGAE, CLTC, TGFA, ARHGAP22, FUS, SF3A2, RGS16, PIAS3, RNF38, CD44, FPR1, ZNF524, SLC3A2, PRMT1, PPP1R14B, C1orf122, SLC39A10, HIP1, ANXA4, OSGIN1, H4C16, SEMA7A, POLR2A, FAH, CHST12, COQ8B, SLC25A37, SCLT1, SNUPN, HILPDA, CCSER1, ENOSF1, ZDHHC5, NUP188, HNRNPH1, YTHDF3, TXNDC17, PDE8A, WIPF1, NAV1, ANKRD11, PHYKPL, DNAJB6, NBPF15, PRPSAP1, BRD3, SCN1B, METTL21A, PARVB, TACC1, BAZ1A, KAT5, CD48, SERF2, SORL1, SLC11A1, USP39, PKN3, RPLP0, ADCK5, FNDC3B, ISG15, LUC7L, ATAD2B, SLC7A5, SLAIN1, BAD, FKBP5, MX1, VWA8, ACER2, RCBTB2, GALNS, ZBED11, ECE1, MYL5, SEPTIN9, DDB1, ZDHHC8, UBC, GSN, RAB13, NCEH1, SAPCD2, SLCO4C1, MAGED2, TCF7, MARCO, DOCK8, GNB1, ST3GAL4, BTG2, ASXL1, CORO1C, B2M, VEGFA, NCKAP5L, GPNMB, PTBP1, CFD, PAPOLA, ENPP2, AGTRAP, RIN2, GADD45A, CDC42EP4, SLC66A3, HDLBP, CYLD, MYO1F, SIAH1, CHKB, DNAJA1, RPS29, DNAH1, CASP5, DBI, SELENOP, IRF7, NEDD4L, MAPRE2, MAN1C1, MSMO1, NUDT8, ZDHHC24, IL12RB1, GADD45B, RCSD1, SUPT5H, JAML, ENTPD1, PLCB2, S100A13, RPL23, GPD2, SH2B2, SESN1, EIF3J, PRKAG2, CYCS, USB1, ATP9B, DDX5, SHISA5, SLC38A2, SLA, KDM8, FAM117B, UCP2, SLC9A1, BBIP1, NUCB1, LDLR, E4F1, AHNAK, MBNL1, MLST8, STK17B, ANXA2, SLC12A8, RTL5, KCNK5, PICALM, HMCES, MTCH1, SPG21, ATP6V1E2, MPI, PLEKHF2, SLC35F5, AGBL3, GATM, ING1, APTX, VASP, TMC6, SLC39A14, BACH1, CNKSR3, INTS6, CCNY, CSRP2, HEY1, CXCL8, NADK, NXT2, POR, PLIN2, CAP1, TUBB4B, LITAF, ARG2, ZNF76, HUS1, UBR1, ACAT2, ERRFI1, C4orf46, B3GNT5, CCAR2, FADS3, PER3, CD36, ABCC5, C5, TDP2, GORASP1, CINP, YWHAQ, FLNA, NARF, DALRD3, HGS, TMEM14B, NREP, ACTN1, SLC35H1, RAP1B, MEF2C, ATF1, PVR, SLC45A4, CCNL1, C1orf35, PLAUR, DNM3, LACC1, ANTXR2, TRANK1, GIT2, CA13, MAP1A, CEP68, ATF3, UBE2A, GAS7, ERI2, JDP2, DAP3, AFF1, RUVBL2, MT1X, IMPDH1, TMEM9B, RAB11A, ISCA1, AHCY, GGA1, PFKFB4, PARP9, HNRNPA2B1, SRPK2, PLPP1, ANKS3, CRAMP1, TNRC6B, SIRT1, PDIA4, RGL1, TRNT1, INTS6L, PI4KB, SUPT20H, TNFSF13, EIF4E, ZFC3H1, PPP2R1A, KRI1, ST3GAL1, OTUB1, ARHGDIB, ERC1, ARFIP2, FABP5, PPARGC1B, CSF3R, FMN1, WDR74, ALAS1, MAP3K8, ZNF382, OAT, RGS10, PRRG2, TP53INP2, FOXO3, RPS27, ADAM19, EMP3, UBE2L3, TBXAS1, SLBP, RAPGEF2, GNB4, CLN3, CXCL3, PIK3CB, GFPT2, DIPK2A, NBPF26, EXOC3L1, PGRMC2, CIRBP, WAS, BLCAP, PPP6C, HMGCS1, IMPDH2, TFEC, CARF, CLEC2D, SCMH1, JRK, TNFAIP3, SELENOM, RPS3, SMIM29, CCND3, MBP, TIPARP, IFI44, P4HB, FAM13A, EZR, IL1B, TMEM123, NBPF8, EML2, EEF1A1, PTTG1, FKBP4, SLC4A2, MKLN1, TARDBP, CALM1, FASN, MARS1, VAMP1, ANKH, PHC2, PIDD1, RNF24, RRM2B, BCL2L11, MESD, MMP24OS, PPFIA1, FAM177A1, GPHRB, COQ10B, PSEN1, ATP1A1, ERO1B, SELENOS, TMEM268, TMEM134, SYPL1, CFAP73, RPS3A, SRP54, ALDOC, PIAS2, ACOT9, DGLUCY, HMBS, ARMC8, H2BC6, AMPD3, GRB10, RSRP1, INSIG1, CHD4, ATG16L1, EIF4A2, RRAD, LOC102724023, TCL1A, WDR82, CCDC57, G3BP2, MCMBP, ADA2, MT1G, HSCB, HMGB1, SLC25A19, PDGFB, MTRFR, DNAJB1, ARF1, HSBP1, CALM2, CSNK1D, PSMG2, CARS2, SUB1, FDFT1, UGDH, DNAAF11, CES4A, SUN2, ZNF83, NECTIN1, ARHGAP45, WDFY1, SETD3, PPM1M, RPS20, BIRC3, COMMD5, RABGAP1L, ZFYVE19, CLIP4, SSH2, CARD11, ASAP1, NABP2, PSME2, INTS9, CATSPERG, BCORL1, STX4, TNFAIP2, MED29, RND1, RPL22L1, CKS2, NUCLEOLIN, CTBP2, MYO15B, NKIRAS1, BCS1L, POLR3D, RPS12, VOPP1, PARP10, MAZ, CYP20A1, ZNF672, B4GALT4, RPLP2, CD74, ATG2A, FBXL12, ELF4, SETD2, NCOA7, ETS2, POLR1E, PDE4D, NBPF1, SIDT2, VSIG4, AP4B1, TAF4B, SMPD4, ZNF687, AP4S1, HDAC9, GTF2A1, ZNF292, HSP90AB1, PIEZO1, IRF1, PLK3, CUX1, TMOD1, VILL, OASL, ARPC1B, PSMD13, NUP62, SLC26A2, CCDC32, LPP, PDLIM7, IFI30, SRC, DPYSL3, CCM2, LRRC8D, RPL12, ERLIN2, MAP3K20, CCDC117, FAM76B, NPTN, KIAA1958, UBFD1, RNF213, ELOC, MEPCE, IFT88, MFNG, NT5DC2, KIAA1191, ACHE, ODC1, CHAC1, APEH, SMPD1, TOB1, RIPK1, SLC4A7, RACK1, AJM1, SIK3, LPAR3, CAMKK2, CEP135, AEN, NACC1, TRIM4, MRPL30, TLE1, ATP6V1A, SF1, MT1F, GSE1, KNTC1, TUBE1, TBL2, ANAPC15, AKTIP, ZBTB10, ITPR1, CAST, CTPS1, TRAF1, DLGAP4, TMEM91, AREL1, KCNE3, PCK2, USF2, AURKA, DRC8, STOM, HNRNPAB, HLA-E, IRAK3, SIRPA, C21orf91, URGCP, TK2, RIC1, OAZ1, BTBD2, LSP1, CCDC88C, DHRS7B, YLPM1, PIN1, SLC43A1, PMM1, CD4, MAPKAPK3, USE1, DDIT4, ARAP1, SYNPO2, RNPS1, ACAD10, RPS19, SNX16, NSD1, DRAM2, TENT4A, MICALL2, FIZ1, DUSP5, TNFSF15, ZCWPW1, RHOT2, FGD2, ZNF771, SLC39A1, DLC1, FCGRT, CTSB, TENT5C, CD72, TSC22D3, SIRPB1, SLC6A8, IFI27, BAMBI, RIC8A, BRMS1, HYI, LRP8, KANK1, BRCA2, TMEM45A, CD22, RHEB, ZFTRAF1, RIN3, ABCF2, TRIP10, MAPK12, RAB4A, CDC42EP1, CLK1, MAP1LC3B, MKNK2, HOMER1, HSPD1, DGAT1, KDM6A, RAB11FIP4, SLC25A5, PDCL3, SLC49A3, IRF4, NOP56, HSPA2, MAFF, SLC25A3, MVP, TPI1, HECW2, IL4R, ADTRP, SRRT, ENO3, RPF2, SERPINB2, IL15RA, RASL11A, TVP23A, MFSD11, SNAPIN, MYL12A, MAP3K10, GBP3, PBX4, ZNF875, PINX1, TOB2, POGLUT1, TSLIG1, TRA2A, GAB2, DHRS4L2, MEF2A, EIF4A1, PPP1CA, YPEL5, PRKRIP1, MAML1, FDPS, PRSS36, PABPC4, TUBB2A, RGS2, LCP1, SIRT7, ARHGEF11, SLC41A2, SORBS3, FYB1, GTF2B, RTN4, EGLN3, EPHB4, PARVG, LRPAP1, POLR2B, SHKBP1, RAD52, TMCO6, ADAMTSL4, TBK1, SLC35B1, DYRK4, SFI1, IFRD1, BTG1, C1QTNF1, VIM, RARRES1, HIVEP1, DESI2, IQSEC2, POLD2, C2CD2L, EEF2, KDM3A, HAGH, ZFX, SIN3A, TIMM10B, ZHX1, USP20, METTL22, PMS1, DHX58, ZNF697, HSD17B11, SNAPC2, PNP, SLC26A6, SPECC1, ACTG1, CFL1, SPG7, MACF1, CCNYL1, IDH3G, EHD1, HYCC1, SYNCRIP, IFIH1, PRKCE, JPT1, SLFN11, UBE2J2, SREBF1, RNF121, CEP85L, INPPL1, CTPS2, ATP1B3, ARHGEF17, PIK3R3, GPS2, MYCL, TIAM2, PSD3, FAU, TUBA1C, CDC42, TMBIM6, PDPK1, IDO1, COX20, CDKN2AIP, WDR47, NASP, BIN1, MSR1, FUT7, SCAF4, DHRS1, NLRC5, LRMDA, TPCN2, ENC1, TUFT1, ACSS2, COA1, LIMK2, CCM2L, KAT8, PHYH, GSKIP, TMC8, TFB1M, SHOC2, SEPTIN10, ACO2, LGALS1, UNK, GCA, HNRNPLL, CD200R1, PIM3, TCTA, ERF, GMFB, NR4A2, IDH1, CD81, NETO2, KLHL36, ZNF410, FLYWCH1, CXCL16, RBBP6, POLR2D, ULK4, HSPE1, NFKBIZ, MACROH2A1, CASP8AP2, FAAP20, ZCCHC7, CRISPLD2, ME1, PDPN, PREB, UBAC2, TKT, MTFR1L, HBEGF, TAMALIN, SPACA6, TRAFD1, NGLY1, CHD9, GGA2, AMD1, CKB, HIBADH, SLC25A25, NFE2L1, MFF, TAPT1, HAT1, MAP3K4, HSPB1, SNX10, E2F7, TNS3, PRKCD, DTNA, DPH3, RBM15, KPNA3, GPX1, ARSG, USPL1, NUMA1, SERPINI1, CDK19, UBE2B, ASL, GLRX, RAD9A, FZD8, NAPRT, MAD1L1, SKIC8, HAL, EBI3, TPP1, ZNF335, FOXP4, RIGI, NUMB, DPEP2, GCH1, MAMLD1, MYD88, TGFBI, ACP5, FOSL1, SLC25A33, EIF5, HEXB, SLC2A1, SLAMF8, SERPINB8, TP53I11, REX1BD, HNRNPA1, MS4A6A, VPS51, ADAR, MXI1, COL6A2, FBXL5, HNRNPUL1, ATP13A3, CYP27A1, RFX2, STAB1, TM9SF4, PLTP, OLR1, MROH1, YJU2B, TMEM63B, NCK1, ARRDC2, SARAF, ATF7IP2, FANCA, CHMP2B, ZNF92, NFATC1, FGD4, ENO2, RBM6, TMEM230, PRKACA, PIPOX, RBPJ, TMBIM1, TTC19, CDH23, BSG, CD226, H2AX, DNASE1L1, UBXN11, NR3C1, ZFP1, GPBP1, RDH10, ADCY7, ICAM4, TLR5, GART, KPNA2, GALNT6, SPATA6, ANAPC10, DPP9, ARL6IP1, POM121, ZNFX1, ZNF557, TMEM165, SNAI1, SIRT6, DTX2, API5, BNIP2, CCDC174, STAT1, FBXL14, TBC1D4, MGAT1, SPTAN1, C19orf12, PITRM1, ITGB1, SPHK1, C19orf25, ZNF844, CEMIP2, NECAB3, PHLDB1, MRPS24, ZNF143, PIGP, APOL3, RNPEPL1, MARCHF3, STARD13, STAT5A, LGALS2, H2BC11, LGALS3BP, MED15, TSGA10, MYLIP, BSCL2, RPS11, TUBA1B, ATF4, HMGB2, GGH, ABHD17A, FAM53C, PRKCA, TPK1, FAM193B, CNP, KANSL1L, ZNF43, ZFP36, ETF1, LIN37, GALNT11, DUSP2, KDM2B, GNS, ACSL3, TNIP1, PARP6, BRF1, FDXR, GADD45G, AQP9, LRCH4, DHRS12, NEURL3, PTPN12, ALDH1A2, EIF4G2, HOMER3, PLK2, PIH1D1, INTS4, CCDC12, NPM1, PRKAG1, PHF19, NME2, VPS26C, BCL2L13, QSOX1, SIPA1L3, SAP18, DNM1L, WTAP, ABHD5, CDKN2B, MAP3K21, SESN2, SESTD1, TM2D3, ZFP36L1, ELOF1, CD63, USP36, MICAL1, SENP1, CRTC3, NDUFS7, MAN2A2, BORCS8, HMGA1, SCAF1, MAN2C1, HERPUD1, ULK2, MLH1, UBE2S, MTAP, NCOR2, PIF1, TFEB, SERTAD2, SC5D, PLGRKT, KLHL15, DDIT3, SIGIRR, SPMIP4, MELTF, STOML1, FBXO44, C5AR1, ACSF2, NAP1L1, NDRG1, DBNL, TENT5A, TMEM164, SLC19A2, ATP8A1, PNPLA2, ALDOA, ACTB, DBP, RPL3, SAE1, IKZF5, IL21R, TANK, MARCHF6, NDUFA11, ISG20, TPD52, UHRF2, SETD9, MTHFR, P4HTM, APBB3, PMAIP1, SIGLEC15, ANPEP, FNTA, RCAN1, PSMD8, SETD5, SLC41A1, LMBR1L, ALG1, RPS2, STARD3, CD14, CLIC4, NATD1, BAHCC1, FH, TSPYL2, HNRNPDL, ZNF821, GSDME, STAT3, SELENOF, SMARCC1, MEX3C, TENT5B, SNRPD3, ATXN10, H2BC5, GSDMD, PDK2, LRP1, NEMP1, SIDT1, FOXRED1, SSBP4, MAP3K13, TNFSF9, BPGM, PKIB, CAPRIN2, SRSF1, FRMD6, SH3PXD2A, PIK3R1, STMN1, MIA2, SPSB1, GSTM3, MCEMP1, CYB5A, HDAC8, CIITA, NEK3, YPEL1, MAP3K11, KIF16B, LIN52, EMC10, MRFAP1L2, ATP8B4, HES6, OSGEP, BCL3, ZNF846, THBS1, FAM107B, MBD4, P4HA2, TMEM214, FOSL2, PHLDA1, IP6K1, GNB2, PNKD, UPP1, SRRM2, CTNS, RPL18, IKBKG, CMIP, CUTA, PTPA, ADPGK, LRRC28, PCBP2, EPB41L3, SGK1, NCOA6, CSRP1, LIG3, MIDN, CCNA1, FBN2, CCNI, OXR1, PTGES3, SFXN2, TMEM50A, CXCR4, ARHGAP26, ADCY3, CDK5RAP2, NOCT, EXD3, ENGASE, MS4A4E, NUP214, SLC39A8, NFKBIA, ITGB8, CD55, DNAJB2, MCM5, ABCB8, CTSS, NR6A1, ZC3HAV1, TNFRSF21, MT2A, MAT2A, GUSB, OSBPL1A, DGKZ, CHORDC1, ERP29, CITED2, SKP1, CYGB, YME1L1, C12orf57, SNAP23, NFXL1, GRAMD1A, TBC1D1, RGS1, NUP93, S100A11, LSM1, GK5, SELENOT, PTER, PTS, RPL24, PFKFB3, PEF1, HAVCR2, HPS4, GAPDH, TCP11L1, IFT140, TMX4, PUF60, XAF1, ZNF487, MSANTD3, PTGS2, PLXNA3, PLEC, RPL37, CEBPZ, ACTR1B, MITD1, MLF2, ADGRE2, ABTB2, GTPBP2, ZNF44, PHACTR2, CREB3, CTSA, UPF2, AZIN2, NFKBID, CREM, TNFRSF10D, ARPC5L, CORO1B, MRPL51, GLUL, FNDC3A, NQO2, GUCY1B1, ITSN2, RAN, RXRA, TGIF1, ADAMTS10, MAP2K3, FLII, TANC2, MEGF6, MORN1, KLHL21, MCRIP2, KLHL25, CLPX, CTSZ, ELF1, RBBP4, GLIPR2, ICAM1, CTSL, CTDSP1, LBH, TFRC, PCSK5, ARF4, IMMP1L, MBD6, TNFRSF10B, ZNF280C, SIRPB2, RB1, SIL1, ANKZF1, CHCHD7, NBPF9, ZC3H12A, NDUFA13, TRIM16, RBM22, SERPINF1, CMKLR1, PXN, UAP1, POLM, CNBP, CEP63, SLFN5, TMEM243, WARS2, PSMA2, NR1H2, QRICH1, TTLL4, HSPA9, SLC12A2, SPATA2, SRSF2, PLXNA2, UGP2, USP38, EPHX1, CSNK1G3, ZSWIM6, GRN, MCM7, STIM2, EPB41L2, COQ8A, EDEM1, MINK1, DOK1, PRDX1, USF1, LPXN, S100A8, FLVCR2, SLCO3A1, APLP2, STRIP2, CNDP2, GNAS, SLC16A1, PARP16, GINS4, UROD, AHRR, SLC9A9, ZEB2, SOCS2, KDM6B, RGS12, FAM117A, RPL37A, SEMA4B, SCYL3, CBX4, RPLP1, TLK1, CD82, POMT1, NBN, SERINC5, GZF1, ZCCHC24, ATG7, NFYC, SERPINB1, SEPTIN8, NEDD1, CLASP2, FGFR1, SYVN1, ATP6V0C, ACADVL, ACD, KMT2D, JUP, ZP3, TMEM220, XBP1, FEZ2, LRG1, CAPG, SKIL, CHID1, EZH2, NXF1, TRAPPC12, PLIN3, UBE2Q2, SLCO2B1, SRSF7, ERN1, FAM222A, ZFYVE28, UBAP2, MYL6, PYM1, C11orf68, AKAP13, RCOR1, UGGT2, LUC7L3, UQCC1, CPEB2, SMTN, HSP90AA1, MAD2L1BP, CTSH, H3-3B, HYOU1, EVL, CMC1, AP1M1, VMP1, ICA1, BRD4, RSF1, NECTIN2, TCP1, TCF3, COXFA4L3, RPL10, FAM174C, TXNDC16, NFE2L2, EIF3H, TMEM71, CLUH, SFXN5, CYB561A3, H2BC4, HEATR5A, SRGAP2B, IRGQ, TNFRSF10A, MRPL18, IL32, TMEM69, SRGAP3, PLCB1, YPEL3, MAPK7, TCIRG1, CBFA2T2, HSPA8, WDR1, SLC9B2, TRIP4, AKAP1, ICE2, BAG3, TPT1, ULK3, PSMA6, UBB, DHRS4, TNS1, GBP1, SRSF5, TBCD, KLF4, ZC3H10, ITGB7, S100A6, FUNDC2, UBAP2L, EPHB3, FKBP2, SCML1, ANKRD37, LIPA, GASK1B, FN1, CHI3L2, EFTUD2, PCBD2, EGR1, RANGAP1, DYNLL1, BCAP29, ATXN2, SIPA1L1, AHCYL1, SLC23A2, ZBTB1, PES1, ADAM8, HES1, DTNB, GCAT, LDLRAD4, TENT4B, AZIN1, SFR1, SLC1A5, EPB41L5, CIDEB, ICAM5, MAOA, ZBTB38, KLF5, CALR, RNASE4, ADM, ZNRD2, BCL7B, CLK3, ADAP1, SLC35B2, SMAD3, TP53I13, MORF4L1, TMEM150A, HMOX1, AVIL, PPM1N, SIK1, CCR7, AKT1S1, THUMPD1, DOCK10, THADA, DUS4L, H2AZ1, RSAD2, CELF1, FGR, POM121C, NCOA1, SMG9, UNC13D, ID3, MCU, EIF5A

Column: 12864_2023_9663_MOESM2_ESM.xlsx-lps24vsUT-hgnc_symbol
Genes (1785): FDFT1, SPG7, UBB, TPK1, ERLIN2, DHRS4L2, TENT4A, MED29, GRAMD1A, PRKAG1, SLC4A2, HNRNPH1, TRIM4, SNX10, CFL1, PMS1, ARHGAP26, DYRK3, RPL22L1, FYB1, H2AX, PPP6C, CCNYL1, CARF, SMTN, SLC19A2, SLBP, ECE1, URGCP, UBE2S, KPNA3, EIF5A, PIDD1, PIN1, ITGB8, HNRNPA1, MRPL18, PCBP2, SYNCRIP, TXNDC17, NUP214, PLXNA3, KRI1, NQO2, CREM, MAP3K20, EPHB4, ELF4, PSMD8, UBE2B, BAZ1A, DPYSL3, NFE2L1, FGD4, ACSL3, KDM3A, DTNA, TKT, DYRK4, MAZ, HBEGF, THAP9, ELOF1, ADAM19, MBD6, ACLY, CPM, ATP8A1, NKIRAS1, SLCO3A1, LOC102724023, STMN1, MCU, NFKBID, RAB5A, RPS19, ZBTB38, KCNK5, AKT3, VMA22, RPLP0, TMCO6, RPL18, FOXO3, OSBPL1A, NASP, CIDEB, DIPK2A, TBC1D1, RUNX1, SRSF3, USE1, FUNDC2, CXCL3, DPH3, MARK2, MYL12A, DOK1, UCP2, BACH1, PSMD13, RPS20, SPECC1, TMEM243, SRSF1, ACP5, AKTIP, TUBA4A, USF2, AHCY, TLE1, HSPA9, CYP1B1, SARAF, PREB, ATXN10, BUD23, PHACTR2, EIF3J, HAGH, ARPC5L, EIF4A2, ATP6V0C, CNTRL, TVP23C, AMDHD2, F3, CTSA, YJU2B, KMT2D, SPATA2, ARHGAP45, CHI3L2, RAB4A, RWDD1, ANPEP, ARSG, RPLP2, ZNF292, CHMP3, CDKN2AIP, UGP2, RTN2, FBXO44, CCDC137, ERC1, SLC66A3, LMBR1L, BIRC3, ZDHHC24, ELOC, HGS, FES, CTSB, BORCS8, FDPS, POLR1E, SCLT1, PIEZO1, GSDMD, GSTM3, GNAS, SENP1, ACTG1, HMGB2, MARCHF3, RBPJ, ZFP36, SELENOP, CCNL1, PIK3CB, MAPK7, SETD5, PPFIA1, SLC11A1, ABTB2, TMEM220, SLC25A37, HAL, SLC38A2, BCL2L11, MEX3C, SLC39A10, IFRD1, SERPINB1, EZR, CXCL16, S100A8, SCP2, ERO1B, RIN2, UBAP2, GTPBP2, FLVCR2, HMGA1, CYP27A1, TXNDC16, AZIN1, IPO5, VMP1, CCDC88C, FNTA, EEF2, MAGED2, THADA, RGS10, NFXL1, H2BC6, PRKCA, WAS, GALNS, GBA1, CLK1, RPS12, ZNF844, CNDP2, SIPA1L3, PPP2R1A, NEDD1, STARD13, TFB1M, CTDSP1, RNH1, FLII, TMEM165, DAP3, SEMA4B, FNDC3B, MYLIP, NOD2, DCAF6, STOM, IRF1, EIF4E, ITSN2, EBI3, WRAP53, MYO15B, MS4A6A, ABHD17A, SELENOT, KDM2B, EVL, CLIP4, SESN2, SOCS3, GADD45B, ADPGK, THUMPD1, ETF1, RARRES1, ERP29, C2CD3, TRIP4, EXD3, NECTIN1, LRP8, SLC49A3, RASSF1, PSD3, RAB29, RNF38, SUPT20H, SLC9B2, CRAMP1, BCS1L, DPP9, FKBP2, MAML1, PEX11B, CLEC2D, SMPD4, KDM8, HUS1, PRPSAP1, SLC12A2, NOCT, ZNF43, TCTA, HSPB1, SFXN5, ZNF280C, C1QTNF1, CFAP73, KAT8, CHD9, PINX1, MCEMP1, GAB2, RALGDS, IKBKG, AJM1, LGALS1, SLC25A3, INO80, CYCS, NCOA7, RPS11, FKBP5, SEMA4D, ZC3HAV1, ZHX1, DRAM2, XAF1, PPARGC1B, ZEB2, ABCC5, SLCO2B1, PML, KLHL15, POLR3D, VDR, PITRM1, TMEM71, DPEP2, CYLD, HAT1, TANC2, ENO3, CXCL2, UBE2Z, NATD1, AP1M1, STAB1, CCNY, PARVB, DOCK8, ZFTRAF1, TCP11L1, GCAT, BAHCC1, PUF60, WDFY1, LIPA, VEGFA, FAM222A, UBE2Q2, ZC3H12A, ADCY7, ARPC1B, DUS4L, CIRBP, ERN1, KIAA1958, RGL1, FGFR1, CHCHD7, CEMIP2, ANKMY1, NDUFS7, TSC22D3, DNAJB2, KDM6B, SLAIN1, NEMP1, EGR1, CLU, C19orf25, RNF14, SLC41A1, PHYKPL, SREBF1, RBKS, ZNF143, FCGRT, ARMC5, ITGAE, IL15RA, SPINDOC, LBH, COL6A2, DNM3, DLC1, SLC3A2, MSH3, YWHAQ, IMPDH2, BIN1, SIRT7, C2CD2L, ACD, NETO2, NAPRT, NR4A3, GK5, RNF24, SIGIRR, TBK1, MAT2A, SF1, BCL3, TNIP1, SLAMF8, PDE4D, FBXL14, NBPF26, SELENOK, KCNC4, UROD, PRRG2, DAG1, SNUPN, ARG2, LDLRAD4, NBPF9, AMD1, KLHL25, CPAP, CSRNP2, CHKB, PER3, CD74, GPD2, RSF1, BCAP29, RPS3A, DALRD3, MSR1, GSN, SIRPA, MACF1, EFTUD2, CTSL, COX14, IRF4, JPT1, MKLN1, DBP, SLFN5, IMPA1, NUP62, EPHX1, ICAM1, QSOX1, P4HA2, MAFF, TTC19, TRIP10, LIG3, H3-3B, SIRPB2, SPSB1, IL15, JUP, MICALL2, NR1H2, C4orf46, TFRC, TUBA1C, USPL1, WDR47, MARCHF6, TKFC, ATF1, DNAAF11, ZDHHC8, RUVBL1, CORO1C, POLR2A, LGALS2, CHORDC1, FASN, LUC7L3, FRMD6, SIK1, ASAP1, TMBIM6, KANK1, SLC16A1, ADAM8, SNX16, RPL37, OSBPL9, RCAN1, BTG1, FAM107B, ACTB, ATF4, MYO18A, IL21R, DBNL, ENO2, DYNLL1, STK17B, LRRC8A, UQCC1, SMPD1, CEBPZ, NREP, TIAM2, RPL23, AEN, GINS4, HEY1, PTGES3, PHF19, CCDC57, SFI1, PDPN, HSPD1, ZNF524, SERPINF1, SLC27A1, JRK, AHNAK, CBX4, CXCL8, SLAMF1, CCM2, CALM2, PHAF1, TLE4, IFI30, PPM1M, IMPDH1, BSCL2, TBL2, VOPP1, REX1BD, SEC14L1, MAP3K4, P4HB, DNASE1L1, ATF7IP2, SEPTIN9, RPL28, UBXN11, RPS29, NTMT1, FAM117A, PLEKHA1, MLH1, ALG1, UBC, TMEM164, TCF4, HSBP1, ENOSF1, SELENOF, GRAMD4, TRIM24, PHLDA1, PSMD2, BAMBI, FANCA, SUN2, OAT, RAB11FIP4, MTHFR, SERPINB2, CMC1, GGA1, PANK2, KIF16B, POLR2B, MTAP, NFKBIA, NDUFA2, RAB11A, MIA2, MMP24OS, SPHK1, MAPKBP1, CALR, ABHD5, CFAP119, PTTG1, CTSK, MLF2, YPEL3, ADGRE2, EPB41L3, RPLP1, GTF2A1, TUBE1, RELT, DYNLRB1, TMEM258, ACOT9, TAF4B, FUT7, H2BC5, SCMH1, SESN1, NEDD4L, CELF1, GPR137, TGIF1, AP2M1, PALLD, MX1, ICAM5, MCM5, IQSEC2, MEPCE, CD226, ACTR3B, MYO1F, MFF, PIK3R1, ISG15, SNRPD3, CAP1, CNOT2, SAMSN1, DGAT1, SLC6A8, PTBP1, MACROH2A1, ACHE, TRA2A, AP3M1, SLC35B2, NDUFA11, INSIG1, EPHB3, POLD2, GMFB, CD48, UBE2L3, ZBTB1, ENTPD1, RHEB, UPF2, ADCK5, USF1, UHRF2, TDP2, DUSP3, SLC9A9, IDI1, RBM22, MT1G, CEP63, CCDC32, GCA, SLC43A1, RGS12, TRANK1, BCORL1, TMEM9B, FADS1, NAA38, SKIC8, BCL7B, RUVBL2, ZCCHC7, KLHL21, COQ8B, FZD8, NEK3, NCEH1, LRPAP1, TENT5C, MAP3K8, ZFP1, FOXP1, RNPEPL1, MEF2C, PARP9, CCDC159, PLGRKT, INPPL1, SF3A2, CCDC9, RNF213, IP6K1, SLC20A1, TNFSF15, QRICH1, STARD3, ANKRD37, MAD1L1, TGFA, BTG2, CBFA2T2, SLC35F5, PLK2, CIITA, BZW2, ID1, RBBP6, TAPT1, SLA, FAM13A, ANXA2, HMGCS1, PDCL3, KLF4, PAPOLA, HARS2, SCAF4, NARF, MEGF6, CMIP, PLXNA2, CITED2, ADAP1, SIPA1L1, FEZ2, SLC2A1, PIAS3, HIP1, MT2A, TNRC6B, ZCCHC8, HES1, NCKAP5L, CCDC97, IMMP1L, PTPA, ACOX1, D2HGDH, SELENOM, SLC25A33, TMOD1, PSMG2, SERF2, TUBB2A, FGD2, FABP5, POLM, MAP1A, GUCY1B1, RBBP4, APEH, SETDB2, SIDT2, SHOC2, BBIP1, PARP6, TLR5, PSMA2, TUBA1B, ACAD10, FKBP4, DHRS1, XBP1, NAMPT, TOB2, RAN, UBAC2, CREB3, ACSS2, SPATS2L, PRKCE, RB1, PGRMC2, MELTF, APOL3, CPEB2, SETD9, UBAP2L, TARDBP, WARS2, PDIA4, ANKH, CCNI, WIPF1, ID3, MITD1, CDKN1A, CAPG, FLYWCH1, TNFSF13, NCK1, CLASP1, INF2, GADD45G, RPS27, CYB5A, ATF3, ERI2, PES1, NECAB3, SLC7A7, OSGIN1, HSD17B11, PLIN3, OAZ1, WDR1, MCRIP2, TOB1, SKP1, E4F1, SIRT1, SRRM2, C5AR1, POMT1, ZNF335, RPL24, FOXRED1, SLC26A6, RFX2, SRGAP3, SLC23A2, PIPOX, GAS7, CES4A, IDH3G, NEDD9, FN1, ARMC8, TNS3, NOP56, NXT2, DTX2, HES6, GCH1, SYVN1, TNFAIP2, ADCY3, CFD, CDC42, HNRNPC, LCP1, SEMA7A, CCDC12, PKIB, S100A11, ATXN2L, SIDT1, AKAP13, CSRP2, RAP1B, ABCB8, IFI44, MRPL24, SPG21, PRSS36, BAD, ULK4, MYCL, POGLUT1, H2BC11, TRPM2, DHRS4, BLCAP, DNASE2, UBE2J2, SIAH1, MTRFR, ANXA4, TTC3, TBC1D7, RSRP1, KPNA2, C2CD2, TMC8, ISCA1, LRMDA, TUBB4B, PIM3, ACTN1, RAD9A, SHISA5, SUB1, ULK2, MFNG, SRSF5, GATM, STIM2, SLC45A4, FASTKD4, UAP1, NR4A2, AGTRAP, HEXB, AURKA, MEF2A, ZNRD2, RIPK1, MROH1, MRPL51, SLC25A19, EEF1A1, GRB10, MAPRE2, C1orf122, SLFN11, NBN, MYL12B, DGLUCY, RAB13, CD82, TNIK, KCNAB2, MAD2L1BP, CTBP2, HSP90AA1, TPD52, AP4B1, ISG20, SYPL1, ZBTB10, SIL1, NDUFV1, FPR1, ZNF672, UBE2D3, ULK3, PLCB1, SETD3, RPL3, CSF3R, GPS2, ATXN2, PPIE, SOD2, SKIL, CCDC174, PTER, TUBG2, ZNF771, EPAS1, TRAFD1, IKZF5, PIGV, CXCR4, NCOA1, SFT2D2, LITAF, DUSP5, TEX10, SMIM29, SNAPIN, ARF1, NUDT4, CLUH, HOMER3, PDPK1, MAP3K13, CYB561A3, SLC39A14, ZNF41, IRF7, PSEN1, FAAP20, MARCO, TMC6, TCF3, SCYL3, PLEKHF2, MAN2A2, ERF, SLC12A8, CHMP2B, TTLL4, MXI1, GORASP1, SIRT6, NFYC, MSANTD3, TIMM10B, PKN3, FAM76B, DCXR, NDEL1, ZFX, ALDOA, TMEM63B, ETS2, S100A13, DTNB, INTS6, NSD1, METTL21A, DLGAP4, WDR74, RAPGEF2, TNFSF9, PSME2, RGS2, NPM1, FBN2, HSPA8, PCBD2, GALNT6, MYL6, SRRT, ICE2, CCNA1, DDB1, ZNF846, ACER2, CEP135, TMBIM1, B3GNT5, CRTC3, ATP9B, PSMA6, NUMA1, YLPM1, GRPEL1, FAM174C, HYOU1, FGR, JAML, CKB, PSMA1, SRSF7, OTUB1, DNAJA1, IRGQ, ZFP36L1, BBS2, RPS6KA1, BRMS1, ADAR, TENT4B, TCL1A, PHLDB1, GZF1, MAPKAPK3, SMARCC1, ASXL1, COMMD5, FDXR, ZNF557, CLIC4, RGS1, RFX7, ZCCHC24, SMARCD2, RPL29, CD36, TK2, PMAIP1, NUCLEOLIN, MAP3K11, TMEM14B, CARS2, FAM53C, CLK3, ERRFI1, TPI1, ARF3, CDK19, GRN, NFKBIZ, SUPT5H, CTSH, IVNS1ABP, PRKCD, MAN1C1, AFF1, VPS26C, TNFRSF21, RXRA, SRGAP2B, NT5DC2, PTS, SLC7A5, ARHGEF11, ALDOC, CDH23, ATP13A3, TSLIG1, ZNF83, PABPC4, PLIN2, STAT3, GALNT11, GLRX, NAV1, FBXL12, GLIPR2, IL12RB1, MGAT1, MBNL1, RCOR1, GPX1, IL4R, LRP1, APBB3, SAT1, LRRC28, UGGT2, VIM, WDR82, DNAJB6, C19orf12, ENGASE, IL1B, TFEC, EZH2, COA1, SERPINB8, RHOT2, FADS3, CDC42EP4, CHD4, DNAJB1, GASK1B, STAT1, RGPD8, RABGEF1, ACADVL, MBD4, GTF2B, TRIM16, WTAP, ATP8B4, CTPS1, SRC, FIZ1, YPEL5, ZDHHC5, PIK3R3, MAN1B1, CDK5RAP2, ADGRD1, SLCO4C1, SRP54, HNRNPAB, PIH1D1, PHYH, H2BC4, MORF4L1, ALAS1, HYCC1, TLK1, LDHA, ZNF76, SNAI1, MVP, GGA2, RIN3, LRRC8D, NCOA6, FSCN1, RCSD1, MT1X, UNK, ARHGEF2, ARFIP2, CASP5, NUP188, TMEM150A, TGFBI, AP4S1, SLC26A2, PCSK5, SQSTM1, RIC8A, CSNK1D, KLF5, ZNF410, MTFR1L, BRF1, IFI16, ARHGDIB, PTPN12, HLA-E, ALDH1A2, CNBP, PHC2, CYP20A1, LSP1, ACAT2, TCP1, FAM177A1, CLTC, C1orf35, RPF2, CA13, LPP, UGDH, PFKFB3, SYNE1, CRISPLD2, LIN37, STRIP2, ITGB1, RCBTB2, YTHDF3, USP36, SMG7, PCK2, HMCES, DDX59, RNF121, PLPP1, G3BP2, AREG, TFEB, SPMIP4, CAPRIN2, BRD3, CAST, FAU, KCNE3, SCAF1, DGKZ, TXN2, HPS4, GGH, GNB4, ELMO1, RNPS1, SHKBP1, EXOC3L1, EDEM1, MKNK2, ATAD2B, PPHLN1, ATG7, TPCN2, OASL, DRC8, PRMT7, TMX4, CLN3, TRAF2, AMPD3, NBPF15, PPP1R3E, MSMO1, UNC13D, SCN1B, NUCB1, AZIN2, SAE1, TNFRSF10C, SLC1A5, TP53INP2, RPL12, GNS, C21orf91, TP53I13, MRPL30, TMEM69, TMEM50A, SGK1, PVR, SEPTIN10, ZP3, PTGS2, HNRNPDL, HSCB, UPB1, DESI2, ZNF821, CNKSR3, BPGM, NUSAP1, SNAPC2, ANKS3, HSPA2, GUSB, INTS6L, CTNS, GIT2, CCSER1, DNAH1, ZMIZ2, S100PBP, SLC4A7, PEF1, KNTC1, LGALS3BP, ZSWIM6, NLRC5, SAP130, IDO1, GSKIP, ABCF2, MAP3K21, CHN2, NEURL3, SOD1, PCSK7, ARAP1, ACO2, UBR1, FMNL1, EHD1, IFIH1, PLCB2, LPAR3, SRPK2, LMO2, COX20, MED15, TSC22D1, SH2B2, SNAP23, ING1, BCL2L13, MYD88, FAH, NME2, VWA8, STOML1, CAMK1, SMAD3, INTS4, TRAF1, KLHL36, CCNE2, RRAD, GAPDH, NACC1, SGTB, CASP8AP2, ANKRD11, NR6A1, MRPS24, ZFYVE19, PRMT1, HIBADH, TMEM214, MINK1, RPL37A, ADTRP, SAP18, C11orf68, RTN4, FMN1, MAP1LC3B, ICAM4, BAG1, HDAC8, ATP1A1, NFE2L2, TIMP1, SAPCD2, GCLC, TBCD, MORN1, KDM6A, APTX, GALE, PARP16, TPP1, AVIL, GNB1, AREL1, TM2D3, CHID1, TMEM268, MDM2, CEP85L, ATG16L1, SEPTIN8, SERINC5, CTNNA1, B2M, TNFRSF12A, CD200R1, POR, USB1, HNRNPUL1, TP53I11, CD55, ZFC3H1, SFXN2, SCML1, DPYSL2, LACC1, PDGFB, RDH10, SPATA6, ABR, MS4A4E, AGBL3, MIDN, GSE1, INTS9, C12orf57, FUT8, BAIAP2, GFPT2, PLK3, ITPR1, SLC25A5, ZNF875, PNP, TMEM123, LIMK2, CSRP1, VILL, MARS1, VAMP1, USP38, GLUL, DDX5, TUFT1, CD14, PRKAG2, HAVCR2, NFATC1, LYRM1, CDKN2B, USP39, CEP68, EIF5, COXFA4L3, SRPRA, SMG9, MAOA, METTL22, SSBP4, KANSL1L, FLNA, HERPUD1, GBP1, PLEC, LETM2, STX4, SORL1, CCAR2, OSGEP, PHTF1, ELF1, NONO, YPEL1, HOMER1, ARHGEF17, PLTP, ALG13, DDIT3, RIC1, ANTXR2, SOCS2, RND1, HEATR5A, DNAJA4, CDC42EP1, PPP1R14B, CARD11, RSAD2, RRM2B, CD44, NBPF1, BAG3, RASL11A, PIGP, G3BP1, CAMKK2, TRAPPC12, RNASE4, TRMT5, RBM6, PDK2, BRCA2, MESD, EIF4G2, RACK1, GADD45A, PICALM, CCND3, TNFRSF10B, EIF4A1, B4GALT4, KAT5, SORBS3, STARD5, TRNT1, FOXP4, ACOT7, ZBED11, TENT5B, PARVG, RABGAP1L, EML2, SRSF2, GUK1, ATG2A, EIF3H, ADAMTSL4, TMEM134, ANKZF1, ZFYVE28, LRCH4, YIPF6, CSNK1G3, SESTD1, NUMB, LRG1, SLC39A8, UBE2A, DDIT4, ARRDC2, ARHGDIA, AHRR, CD72, LIN52, HMOX1, DBI, RPL41, POM121C, ANAPC15, SSH2, ODC1, HILPDA, SZRD1, TMEM91, KCTD5, SLC16A3, TPT1, BCL6, DNM1L, HDAC9, MFSD11, C2orf42, SERPINI1, IFT140, TACC1, PRKRA, PNPLA2, ZNF487, PNKD, ZCWPW1, ST3GAL4, PXN, SIN3A, MLXIP, RIGI, ATP6V1A, TVP23A, NCOR2, RNF103, FH, TM9SF4, HAUS8, MBP, NDUFA13, TBC1D4, RIPK3, CCR7, CINP, CATSPERG, HNRNPLL, GNL3, OXR1, NUP93, CALM1, MCM7, TNS1, PDE8A, TMEM45A, TANK, DOCK10, VASP, ATP2A2, TSGA10, EGLN3, FOSL1, CTPS2, SLC39A1, ICA1, H4C8, LUC7L, ENPP2, UBE3D, TBXAS1, TOP1, ITGB7, GAK, PFKFB4, RBM15, CUTA, MICAL1, SLC41A2, FOSL2, ID2, CORO1B, MT1F, BRD4, HSP90AB1, BNIP2, SPACA6, CD274, SPTAN1, SIK3, PMM1, NFKB2, SIRPB1, NDRG1, POM121, IFT88, ARL6IP1, GNB2, MAT2B, ANAPC10, PRR14L, EPB41L5, IFT57, TNFRSF10D, RHOH, CD22, S100A6, DDX60L, DHRS12, ZNF382, ATP1B3, IL18, MYL5, ASL, AKT1S1, IDH1, UPP1, SETD2, CHST12, EMP3, TRAF3IP3, PDLIM7, PYM1, NXF1, CAMTA2, NBEAL2, YME1L1, MLST8, PIF1, MFGE8, C5, ARF4, EI24, CHAC1, MAPK8IP3, TNFRSF10A, LPXN, PRKACA, NBPF8, UNC119B, MTCH1, CD4, NPTN, MAP2K3, ME1, MAP3K10, PPP1CA, MAMLD1, SEPTIN11, SFR1, CMKLR1, NR4A1, TMEM230, AKAP1, ATP6V1E2, ZNF687, ARHGAP22, ACSF2, ANXA5, SLC25A25, HYI, CD63, CUX1, NGLY1, E2F7, SLC9A1, BCL7C, PLAUR, UBFD1, BSG, ENC1, FNDC3A, ZNF44, NRIP3, AHCYL1, TENT5A, CCDC117, PBX4, HMBS, PI4KB, RANGAP1, RCN2, SLC35H1, ZNF92, TNFAIP3, ARHGAP25, SH3PXD2A, GSDME, GBP3, GART, TSPYL2, RTL5, ADA2, AQP9, KIAA1191, MCMBP, POLR2D, HMGB1, PKM, RPS2, PIAS2, RNF122, MPI, ZNFX1, EPB41L2, UNC93B1, TCF7, CLDND1, CYGB, DHRS7B, FAM193B, NECTIN2, COQ8A, PRDX1, IFI27, SYNPO2, LSM1, HDLBP, SMS, VPS51, API5, ACTR1B, NADK, CLASP2, HIVEP1, APLP2, FSD1L, HSPE1, SERTAD2, ZC3H10, CTSZ, ST3GAL1, DHX58, USP20, OLR1, GTPBP1, RAD52, COQ10B, TPRA1, NR3C1, CFLAR, ADM, CCM2L, VSIG4, KDM4B, NAP1L1, NABP2, FBXL5, CKS2, GPNMB, CD81, CNP, SLC35B1, GPHRB, P4HTM, CTSS, GPBP1, MVD, H2AZ1, IL32, THBS1, JDP2, IRAK3, TIPARP, FAM117B, HECW2, MAPK12, LDLR, MAN2C1, UFD1, ZNF697, EMC10, GNAI2, RGS16, NUDT8, TAMALIN, RPS3, FUS, RPS5, CLPX, DDX3X, DUSP2, CHTF18, PARP10, SEH1L, ADAMTS10, BTBD2, TCIRG1, SC5D, DCUN1D2, PPM1N, HNRNPA2B1, RPL10, SIGLEC15, PRKRIP1, SELENOS, WDR90, AK9, STAT5A

Column: 12864_2023_9663_MOESM6_ESM.xlsx-Data-Unnamed_1
Caption: gene expression, and molecular signalling pathways involved in transcriptional and chromatin accessibility changes upon LPS**6**  Additional file 6: Table S6. Expression levels of chemokines genes in LPS2, LPS6/6 and LPS24 conditions
Genes (32): CXCL1, CCL1, CXCL14, CXCL16, CCL24, CCL8, CXCL12, CCL23, CXCL13, CCL17, CXCL6, CXCL9, CXCL5, CCL3, CCL15, CCL28, CCL19, CCL4, CCL18, CXCL11, CCL3L1, CXCL2, CXCL8, CCL5, CCL7, CXCL10, CCL2, CCL4L2, CCL20, CCL22, CXCL3, CCL13
